Paper: PMC10848001
Source: Rummagene, which extracts columns of genes from supplementary tables. Genes are given as human symbols even where the study used another organism, and not in the table's order.

Column: mmc1.xlsx-Sheet1-id
Genes (584): FABP3, GSTZ1, AGXT, ADCY9, ADRB2, POLR3K, ACO2, HEMK1, POLR2D, ITPK1, IMPDH2, GSTM3, AKR1A1, SEMA3A, DUT, PLA2G12B, ALDH1B1, ELAVL1, ACSL4, SEMA4A, PTX3, IDH2, TRAF3, SHMT2, WNT5A, GNAI1, GSS, GUCY1A2, PIP5K1C, TYK2, PDGFRL, PDGFRB, SOD1, ALOX5, NEDD4, BMP1, PDE8B, GREM1, FADS2, GLS2, GLYCTK, CPS1, GRN, GUCA2A, DMBT1, AR, ENG, DCK, SFTPD, ITPKB, THBS1, PCK2, PPP3CB, CA1, DGUOK, EDNRA, PTHLH, IL17RD, C3, GSTA4, SH2D1A, IL13RA1, COX10, ANGPTL4, LTA, JAG2, KIR3DL3, TAP1, NR4A3, CYP2S1, PCCB, CD3G, PRF1, FASLG, PDE6G, GNRH2, COLEC12, CDO1, PAFAH1B2, RRM1, DGAT1, NAGK, TIE1, ADH1B, RFX5, SOCS1, ACSL5, EDN1, TGFB1, ANXA6, OLR1, EHHADH, NOS3, CKB, NFKBIB, TYROBP, RBP1, PLAU, PAFAH2, SPHK2, CA9, PAK1, BST2, ADH5, PSMB8, SUCLG2, GHR, SLC22A17, GAMT, PGF, PAK6, PFKFB3, ADM, GZMB, GYS1, DLAT, PLCG1, BPHL, LTBP3, POLE3, IL6, CCL8, CDS1, HGF, GPX3, S100A13, NFATC4, PGM3, PTGER3, NOX4, IRF1, SUCLG1, ESRRA, MPST, ETNK1, HIBCH, CALR, ODC1, CLEC11A, KRAS, JAK2, GSTP1, CCL24, GMPPA, DEGS1, F2R, DDC, ENTPD6, IKBKE, IL1RN, FAM3D, ITPKA, S100A2, CRABP2, BCL10, PSMD14, MC1R, CLCF1, SORD, POLR2B, A2M, VIM, ANGPTL2, CBLC, PFAS, CMTM7, SCG2, ACVRL1, CS, OGN, TAP2, NDP, PTGS2, ACSM3, HNF4G, NR1H3, PLXNB3, ACADS, LPL, TNFRSF18, LYN, OTC, PTGER1, GNLY, GGT1, MSR1, MICB, PTGIS, S100A14, ALDOB, STC1, TAPBP, TNFRSF14, HSPA2, ROBO2, MTR, HK1, ALDH9A1, ITGAV, SULT1A1, VAV3, GOT1, ACAT2, PTK2B, LCAT, KHK, TGFBR1, PAICS, HPRT1, ICOS, SGPP2, INMT, ALDH1A3, KCNH2, RORA, PIK3CB, BPNT1, IL1R1, ULBP3, PLCB1, TNFRSF1A, POLE, PDE9A, CXCL13, AFMID, IDH1, NOD1, PSME1, CD14, TNFSF4, AGMAT, PYGM, FGFR1, NANS, TNFRSF9, PIK3C2G, ZYX, TFRC, PDGFB, MINPP1, ENTPD1, ALAS1, SEMA6C, NME5, MMP12, NAT1, GSTM5, PDGFC, NME7, CD320, EPHX2, CYP2C18, GFPT1, IMPA1, POLR3D, AMPD1, CHST12, TPM2, COX15, PRPS2, PIK3R2, GPT, PDE3A, ADA, NPR2, MPI, POLR3B, GMDS, GCAT, AHNAK, GNPNAT1, UROD, ILK, PGD, NR1H2, FCGR2B, RNASEL, CMTM4, DGKB, LDHD, CYB5R3, GAST, GALE, PDE2A, CARD11, PTN, NR2C1, RRM2, SEMA4G, ACSS2, DNMT1, GRP, PSAT1, SLIT2, FHIT, AMD1, OASL, CXCR3, KIR3DL1, CYP2C19, CCL5, FGF1, AGPAT1, GART, TPMT, HK2, LRP1, GAA, LCK, PAK4, PLCB3, IL18RAP, AGTR1, TEK, TPI1, CHUK, NCR1, OSMR, AKT3, GSTO2, CSRP1, NOX1, IL18R1, GALK1, POLR3A, NR6A1, POLA2, TSLP, ALDH2, BACH2, CALCRL, FMO2, CYP1B1, KIR2DL1, VDR, CCL28, NRAS, CDIPT, GAD1, LTBP4, FGF18, CCL19, SCLY, SPHK1, CTLA4, AOC3, SHMT1, FABP4, BMPR2, CSK, CES2, NR3C1, CCL20, IL11RA, AK2, CSF1R, PLTP, C5AR1, CACYBP, PIP5K1B, MTHFD2, GANC, SMPD2, METTL2B, NRP2, TK1, GPX4, PAFAH1B1, KIR2DL3, SEMA4D, FLT4, SRR, CHDH, HDAC1, SECTM1, PGM1, CHPT1, OPLAH, IL2RB, PSMD6, ROBO1, PTGES2, PDE10A, PENK, PLA2G5, PAPSS2, IL17D, VIPR1, G6PD, UCN, VEGFC, PDE5A, PRIM1, GOT2, PLA2G6, STC2, BLVRA, CXCR4, PFKFB2, TGFB3, ACAT1, HNF4A, SPP1, DHODH, AGT, PPP3R1, IL4R, HLA-F, RBP7, GPX1, GCDH, NMNAT2, IL1R2, LGR4, NR2F2, PDIA3, CPT1C, TGFB2, NFAT5, ECHS1, KLRC3, AVP, HLA-DOB, TNC, IL17RB, IGF1, SHC1, HAMP, PFKM, UGP2, PSMD13, ACVR1B, INHBB, DGKD, CD79A, AK3, SPTLC2, CYP2J2, PRLR, BMPR1B, CA8, LYZ, LYPLA2, INHBA, DGKG, CASP3, ACYP1, CDH1, LTC4S, ME2, NME4, TLR8, PDGFRA, GFPT2, CD38, DES, POLD3, CCL25, TNFRSF10B, GBA3, PIK3CA, HFE, CA2, FGF10, ICAM2, ISG20, IL20RA, PRODH2, INPP5A, LIF, NEU3, ADCY5, CPT1A, TOR2A, GSTK1, CD81, NRP1, ADCY4, PAFAH1B3, IL17B, FGFR4, BIRC5, TYMS, LTBP1, UGT8, CD3E, HEXA, BST1, CMTM3, POLR1A, SDC2, PRKCG, INPPL1, HAAO, PLA2G12A, GCGR, PLXNA1, HMGCL, VIP, CBS, VEGFB, LIMS1, CXCL1, MICA, KL, IL27RA, UMPS, ALDH5A1, GGT6, LIPF, HMBS, CRIM1, REG1A, PDE1A, POLR1D, PRKCA, MIA, RBP2, NR1I2, SORT1, TGFBR3, MDH2, PDE7A, PDK1, IGF1R, CXCR6, DHDH, TNFRSF11B, AGPAT4, GPT2, GSR, PDE7B, HLA-DMA, OGFR, FGF2, GPI, OXTR, BMP4, APOD, RENBP, CD8A, PDHA1, STAT1, CTF1, IFIH1, NR2F1, ELN, CIITA, MGLL, DGKQ, HAGHL, CCL2, VIPR2, FLT1, CANT1, TNFRSF11A, DEGS2, POLD1, CPT2, IL12RB1, TGFBR2, CTH, NNMT, MTHFD1, CD3D, GPX7, IL21R, NUDT5, IL2RG, SMPD3, TNFRSF17, NT5E, PYGL, DEFB1, LEPR, IL32, PRDX1, CXCL12, ACY3, CRHR1, PPAT, AKR1B1, RARB, MAOB

Column: mmc2.xlsx-Sheet1-id
Genes (54): VAV3, LGR4, PLA2G5, CYP1B1, CALCRL, GFPT2, POLR2B, CD38, PCCB, SRR, DES, CCL24, DEFB1, F2R, KRAS, CBS, G6PD, POLR3D, KLRC3, OSMR, SCG2, LIF, GUCA2A, AGPAT1, CXCL12, FMO2, CRIM1, ECHS1, METTL2B, AK2, PIK3CA, GGT1, IL18R1, PLA2G6, NOX4, CASP3, TYK2, GUCY1A2, PRPS2, GLS2, CXCR4, CXCL13, MIA, EDN1, GFPT1, ALAS1, NRP1, CARD11, NR1H3, S100A2, BPNT1, REG1A, OLR1, IGF1R
